Paper: PMC12302536
Gene lists read by software from the paper's tables and supplementary files (Rummagene). Names were converted to human gene symbols, whatever the organism studied; row order is not kept.

Column: ADVS-12-2506044-s004.xlsx-Sheet1-miRWalk_Validated
Genes (39): SUPT7L, TRIM38, ADAM10, CEP97, ARID1A, GRIK3, STC2, FXR1, FRS2, QTRT2, CRIPT, CXCL12, FAM47E-STBD1, KIAA1191, TFAM, KDM2B, DTX4, RNF6, CD36, PIK3R1, ABCC12, LAMC1, SOCS7, RPS6KA5, P2RY1, MPPED2, ABHD18, IGF1R, SEPTIN8, SLC1A4, PPP1R12A, TBPL1, SELENOS, TWF1, MTPN, GRID2, HSPA8, FBXO28, CDKN1B

Column: ADVS-12-2506044-s004.xlsx-Sheet1-TargetScan
Genes (679): GRIK2, RASGRP1, KCNB1, CDH10, SOCS5, RBM26, GPCPD1, PDP1, SP8, GPR4, CLDN18, RHEBL1, PRDM16, GJD2, SMARCD2, SERTAD2, SESTD1, ZNF703, WRNIP1, TLR4, HSDL2, ROCK1, TGFBR2, NTF3, VCL, PIGA, DOT1L, FRMD5, SLAIN2, ANK3, BACH2, ACSL6, NEXMIF, LITAF, LPP, PCDHGA7, MARCHF9, ADO, KLF3, SLC26A4, SENP7, ANKRD52, RAP2C, SKI, RNF144A, KCNK12, TBC1D19, ACOT13, SMURF1, CABP7, LIPC, AP5M1, RBM7, AZI2, RTN4RL1, PCDHGA5, SRSF10, UBE2J1, LRRC57, IGFBP3, ASB7, DMD, SGIP1, AEBP2, RGS7BP, DCLK1, CILK1, INO80D, JAKMIP3, SH2B3, FOXJ3, UNKL, PIGV, MAP2K6, NAA50, SLC25A12, AIDA, NFIC, RAB2B, ZBTB43, ACVR2A, MTDH, IKZF1, ZNF704, SLC16A7, PAXBP1, RGS17, CAPN15, HIPK2, CYSLTR1, MITF, CLCN5, UBE2W, SUSD6, MYO5A, PCDHGA2, STXBP5L, UBN2, PDE4D, PLEKHM1, ARHGEF40, MBTD1, SKIC3, DVL3, CBX5, HCFC2, CALM2, USF3, RAI14, EFHD2, NUFIP1, ELF2, GDF6, NDST4, GAB1, ANKRD33B, PRKG1, LNPEP, SPRY2, FBXO33, CCND2, TXLNG, NFATC3, UBE2K, YTHDC1, ORC6, PCDH8, NECTIN3, MON2, AMMECR1, ADD1, HTR1F, HEY2, ABRAXAS1, JAK1, PELI1, RBBP7, SPESP1, PCDHGA4, UBE2Z, PCDHGB4, AGO3, SUMO2, PTPRE, ING2, GRIK3, RNF26, SUN2, INA, NFIA, CNTN5, ADGRA2, PBXIP1, SH3KBP1, KRAS, DDIT4, IPO7, ATP2C1, CDH6, KCNC4, JOSD1, STK4, KIF2A, KPNA5, NAV1, SPHK2, LDLRAD4, NPAS3, MAPRE2, KDSR, PDE7A, CIB2, ZFP37, RPL22, IGF1R, PPP4R2, PIANP, KDM5A, PLEKHA6, FOXO3, MYCBP, RAPGEF4, ZNF652, GATAD2A, CHD7, DLGAP4, STT3A, BRMS1L, ZNHIT6, KCNK10, RP2, HOXA11, FAT3, ERI2, NFATC2, MAPK1IP1L, ZBTB26, DYRK2, ZZEF1, ZEB2, KLHL5, SLC7A14, CCSER2, GLCE, ANKRD13C, CTTN, FAM168A, TBR1, KANK4, GRID2, TMEM170B, PCDHGA10, FAM124A, MBNL2, PAX2, TMX1, GPR37, ATP11A, SATB1, UNC5A, SYT4, TYRP1, FNBP4, TBC1D30, NMNAT2, TTYH3, SYN1, SLC5A7, PANK1, QTMAN, PXMP4, RAVER2, KCNH7, CPSF2, MPPED2, JPH3, AUTS2, BEND4, EFNA3, CFL2, FRS2, PSMA5, HMCES, DEXI, KREMEN1, DOC2A, REST, ZBTB20, CDYL2, SEMA3A, CIC, SCN5A, FBXL4, DTNA, C21orf91, PTPN3, CEP97, BTG3, ZDHHC20, TMEM64, RHOU, ME1, SS18, TEK, UBR7, TBX3, FBXO45, LEPROTL1, ZBTB34, CADM2, PIK3R1, C17orf75, SGPP1, ACVR1C, HOXC8, MFN1, PCDHGA9, AGO1, EPHA4, VAMP4, CELF6, GRIK4, CCDC50, MDN1, RPS6, RFFL, KDM5C, SSBP3, NFYA, XYLT2, PALM2AKAP2, EBPL, GEM, SGMS2, CACNA1D, C11orf87, RAD51D, CPEB2, TTC28, GABRB3, PANK3, TBX2, NT5DC1, AMOT, EPHB2, ZNF521, ZNRF2, MTMR12, ROBO2, RAD54L2, FAM133B, KPNA3, SLC44A1, ADAMTS8, WWP1, GFPT2, LIMS1, BNC2, NDUFB9, TCEAL1, SAMD12, PAM, SYDE1, PKIB, GPAT4, ZBTB10, FAXC, USP49, ABLIM3, CNTNAP1, CRTC1, IGLON5, XKR4, ZDHHC2, SCRT2, KCNQ4, APBB2, NMT2, PCDHGA11, DUSP3, KCTD9, KDM7A, DLL4, USP31, TLCD4, BMAL1, GNAI1, CEP15, DESI2, FAM168B, MEF2C, ZBTB7B, PHF7, ALG14, MKNK2, DSE, TENM1, ARHGEF6, KLHL3, PIP4P2, NEBL, DARS1, SNTB2, UPP2, USP44, RAB11FIP2, NBEA, PRKAB2, SOST, APPBP2, KPNA4, VAMP2, NEK9, AZIN1, PTF1A, RAB5B, UNC5C, FXR1, TESK2, SPRED1, CCDC144A, TNFAIP3, HDLBP, MYLK3, PLEKHA3, PCDHGB6, ZNF644, DTX3, DAAM1, ILRUN, BTBD7, KLF5, GABRA4, ARMC8, ETNK1, CA5B, ADAT2, USP9X, MBNL3, RNF217, RNF19A, PPP6C, LAMC1, SEMA4F, ZMIZ1, WNK3, PCDHGB7, RASGRF2, ACVR1B, OTUD7A, SBNO2, GJA9, VASH2, PPIL2, KCNA4, STRN, SAR1B, ZNF654, SPOPL, SPTBN4, OSMR, HS3ST3A1, KMT2D, CDK19, ATXN1L, KCNQ3, DDX6, DTX4, FERMT2, PURA, PAPPA, TPCN1, HECTD2, OMD, C9orf40, FURIN, CNTN4, NRG3, RIMKLA, ZC3H12C, E2F3, ZCCHC14, DNAJB4, HOMER1, NFASC, KLF13, FLRT2, BRD4, UBE2G1, IGSF10, HNRNPK, MOSPD1, SOX6, CDH4, SH3BP4, ARFGEF3, PLCE1, ORC4, ANO8, VEZF1, CALN1, ACAP3, LHX1, BSN, SIM1, MSI2, DCAF5, DPP4, TCF4, DAGLA, UBFD1, PSD3, TP53INP2, C8orf44-SGK3, RBBP5, HCN1, RORB, ARL5B, ATAD2B, ETV1, YIPF2, ZNF366, HAPLN1, RAB7A, PRKAR2B, ELOC, BCL2, GPHN, MYCL, MIOS, USP36, SERBP1, MED13L, RCOR1, PFN2, DCC, BPNT2, PCDHGB3, THAP2, OTX2, KCNMB2, CRBN, IFFO2, STEAP2, ZDHHC23, FAF1, FHIP2A, PTGFRN, PCDHGC5, PCDHGC4, HECW1, LIN54, ELL2, IQCK, GAN, KCNA6, NHSL3, AKT3, PCDHGB2, ARIH1, PCDHGA6, ELK4, SORL1, FBXO28, XYLT1, TMEM151B, RAB21, MFHAS1, BNIP2, ROR1, PAQR3, SYT10, CCNT1, PROX1, MYH3, RALGPS2, DAB2, BAG4, KATNIP, EIF4E3, BRINP1, PCDHGA1, FAM177A1, KIF7, SIRT1, CRNKL1, DPY19L1, PCDHGB1, CKAP4, PDS5A, EEIG1, IRS2, CACNA1C, NR4A3, TACC1, C1GALT1C1, KLHL28, TBXT, RASA1, MTF1, MAP3K7, MIMS2, FZD3, ABHD13, PKHD1, NAPG, SNPH, KMT5B, PHKB, PHF3, HECW2, SCML2, SIGMAR1, APC, C6orf120, PCDHGA3, PXDN, KDM2B, MBD6, TSC22D1, ABAT, N4BP2L2, RAP2B, WDR17, ST8SIA4, XKR7, B3GAT2, SYT9, DOCK9, H3-3B, MTRF1L, CAP1, KCNC3, ITM2B, EBF1, PEX5L, BPTF, SCN4B, OTUD7B, ZDHHC1, ITPRIPL2, ZNF793, CHRM2, POU6F2, TBPL1, SP3, ZBTB7A, GRHL3, PRRC1, CHUK, CYTH3, SEMA4G, NCAM2, KIAA1549, TRHDE, GMEB1, ANKRD29, EEF2K, PKNOX2, SEL1L3, KCNK3, KCTD16, PCDHGA12, GPC6, MPC1, PTBP1, ADAM19, VLDLR, PPP1R12B, NOL4L, GALNT3, OXR1, SLC4A4, ARNT, SUGT1, ANK1, NEUROD4, RANBP2, NEUROD2, USP6, UBQLN2, SGK3, ATP2B2, RAB12, NLGN1, PCDHGA8, GUCY1A2, NUDT4, PCDHGC3, OTUD4, PHF21A, SPEN, RBAK, BTAF1, GABRB2, PDP2, MYEF2, NFE2L3, RICTOR, RPS6KA5, KCND1, ALDH3A2, STIMATE, TAOK1, PDE10A, RPL36A-HNRNPH2, ANKRD50, DACT1, KLF7, SLCO5A1, SYNCRIP, HIF1A, TMSB4X, ACTN4, DCP2, ERO1B, CAPRIN1, HOXC12, LYRM2

Column: ADVS-12-2506044-s004.xlsx-Sheet1-miRDB
Genes (985): JAKMIP2, WNK1, TMEM260, UBTD2, CARMIL1, SNRPB2, FRMD5, KDSR, CAPS2, HS3ST5, BPTF, NFIC, SGK3, TAOK1, ZFP3, MTMR12, DZIP1L, ADAM19, KCNA4, DPP8, NTRK2, CELF6, ZDHHC2, VSTM2A, PCDHGB5, HECW2, IKZF5, PABPC4L, S1PR3, MYCBP, TAGAP, PUM2, CCSER1, ROBO2, PDE12, CNTN5, LGSN, MRPL43, HS2ST1, SYT10, DCAF5, INPP5B, DOCK9, PRKAB2, ZNF24, ERRFI1, SNTB2, NEDD1, MAGEA6, SLC39A8, WDR47, SAMD9L, MAP3K7, TMEM64, C17orf75, CBX5, TESK2, ATXN7, SLC10A7, SORL1, LRRC57, HECW1, ZNF438, ZNF677, NR4A3, MCL1, PPM1K, PCDHA9, SORBS2, UBL3, NPTN, NAGK, SLC44A3, KIAA1210, CIC, BACH2, ANGPTL2, IRX2, EFCAB7, UNC5A, GATM, DDX18, TMEM215, SESTD1, YES1, ZDHHC6, VCF2, SCN5A, C6orf118, CTTNBP2NL, MITF, ZDHHC1, PAIP1, MICU3, ATP2B4, CABP7, NEK2, USP9X, SUN2, RALGPS2, EBF1, ADRA1A, MON2, SGCD, SOX6, ZNF521, ATP6V0A2, TMC7, SHISA9, NAAA, CBLL2, IGLON5, QKI, FANCF, DZIP3, DESI2, PRKAA1, KCNK3, DNAJB11, DSC1, SAMD9, MAML2, SATB1, CHM, ANK3, CCDC152, AKT3, MRAP, RPL22, DDIT4, PSMA8, WWC2, TRIM36, ZBTB34, SELENOI, NFYB, ZNF454, TGFBRAP1, CREB5, BPNT2, DCC, DCDC1, DACT1, NAA15, ATOSA, RASA1, SH3BP4, KATNIP, CAPRIN1, OTX2, TEK, REXO2, PCDHGA12, LEPROTL1, CUL4A, PIGA, ENKUR, CNTN4, FOXP1, SPRY3, AGAP4, DPH6, PPP1R12B, ANOS1, PDP2, RAB33B, C1GALT1C1, IFIT5, HNRNPK, ATP11A, NRIP1, ITGB8, PCDHGB6, CNOT4, CXADR, KDM6A, CACNA1C, ZNF148, TMEM196, STAT5A, PURA, PCDHGA3, RNGTT, MPC1, CD1A, BICD2, NBEA, ARID4A, SLC5A7, MTDH, KLHL28, RNF19A, SBNO2, PGCKA1, ITPR1, AMER2, CXCL12, GRB2, NAV1, PDE7A, ITSN2, MARF1, ZNF485, VGLL3, ADAMTS8, FAS, DERL2, RABGAP1, ZNF75A, SP4, CHD9, GABRB3, NHSL3, VLDLR, CRACD, RNF7, ZNF226, CCNT1, FLI1, TMEM26, GRSF1, TTC33, ZNF366, TACC1, SIRT1, ACTN4, PGR, PLEKHG2, RHEBL1, GPHN, ABI1, LRATD1, PCDHGA4, ABHD18, SMURF1, TBR1, SH3GL2, RASGRF2, PKIB, AFF2, CDH13, GLCE, IPO7, MSI2, FBXO33, FXR1, PTPN14, ETNK1, PCDHGC5, RIGI, KIF7, KIF2A, BCLAF3, DPY19L1, ZDHHC15, ILRUN, NFIB, FZD3, SEMA5A, FNDC1, SACS, PRKG1, RBM41, RAPGEF2, UBE2W, HTATSF1, RB1CC1, MRGPRX3, AKR1C2, SUSD6, KREMEN1, PLEKHA3, PIK3C2G, AMPH, FXYD3, KCNB1, PCDHGA9, ZNF175, GOLT1B, STARD13, DYNLT3, ZNF84, EIF4E2, GABRG3, SIX1, WRNIP1, ADAMTS18, NUP42, RNF169, UNKL, PRKCZ, ERO1B, PCDHGA5, TRMT9B, USF3, CACNA2D1, ERCC6, STIMATE, YIPF6, PAN3, GABRB2, SALL4, PMAIP1, KLF5, SLAIN2, ITPRIPL2, TRMT11, TMOD2, DAPK1, RBBP9, MTFR1, PAXBP1, MCM9, FASTKD2, MDGA2, RAB7A, FOXO3, PHLDA1, ATP2C1, PCDHGA10, RASSF6, PLCB1, FHIP2A, PCDH8, PCDHGA2, MAP3K8, RBFA, GAB1, USP31, BSN, SPART, TTN, RAB12, FBXL17, MAST4, GLRB, CREBRF, CMIP, ELL2, MTF1, SLC1A4, SLC40A1, CKAP4, SEMA3A, LYSMD4, ARMC8, ZCCHC2, KCNJ16, GALNT3, SPTLC3, ARPP21, RAB11FIP2, IKZF1, PPP6C, C8orf44-SGK3, PKHD1, RALA, ZCCHC12, ANKRD42, ITM2B, NOVA1, SP3, ZNF652, DENND1B, SPRED1, PRDM2, C8orf33, SSBP3, ZNF660, DAGLA, CALCRL, JOSD1, TMTC3, RICTOR, SOX30, TIMMDC1, RCOR1, BMAL1, CHMP3, DYRK2, SYN1, FSD2, FBXO48, PDE10A, DCLRE1C, FKBP5, CNKSR2, LYST, EFHC2, ASB7, PCDHGB3, PTPRE, TPCN1, BOD1L1, APPL1, C11orf71, E2F3, ARID1A, GRIP1, FBXO8, TBC1D8B, ZNF180, RPL36A-HNRNPH2, AZI2, SLC12A2, NFAT5, BNIP2, UTRN, TOPORS, INHBB, COL19A1, PCDHGC4, PHKB, PTF1A, NAMPT, GNRHR, RBAK, MGAM, DNAJB4, ZCCHC24, PCDHGA6, BEND4, SYNPO2, SMARCD2, SPARCL1, RUNX2, DSG1, PAPOLB, INO80D, RBM26, CTNND1, KANK4, C5orf24, ENPP4, CLCN5, FAM168B, PROX1, VCL, MAGEA4, GPR158, MTRF1L, WWP1, RBBP7, LMO3, ANKRD50, FCRL5, NFE2L2, ABLIM3, MAP3K1, TENM1, STIM2, ACSL4, JAG1, IL22RA2, UBN2, TFPI2, SEMA4G, SPTBN4, TMEM170B, BTAF1, ARRDC3, PHC3, PCDH9, OSMR, AZIN1, SNAI1, ZDHHC20, SS18, PRDM16, NEXMIF, LSM8, ZZEF1, TSHZ1, ZNF548, ATP2B2, MFHAS1, GOLIM4, USP6NL, FUT9, SULT4A1, VPS36, UQCC6, GDF6, LRP6, GDAP2, KCTD1, OPN5, SYT4, BEND7, PDE6C, CIB2, PCDHGB2, PCDHGA8, RAB2B, PRTG, GPR85, GRID2, RYR3, PLA2G4A, CCDC50, SPHK2, ADAM22, PDCD2, USP49, NEUROD6, CRTC1, CNTNAP1, NFATC3, ACVR2A, DSTN, FER1L5, PDS5A, ABCE1, SNX25, CA5B, ZBTB43, OTUD7B, NR3C2, DSG2, RIOX2, FOXR2, TTYH3, SLC9A9, DUSP3, PCLO, CLVS1, LDLRAD4, IGF1, GBE1, SIX4, RTN4RL1, ELOC, IPO8, PTPN3, PHTF1, FNBP4, SPOPL, SOST, ATG5, BICC1, GLYATL3, KCTD9, TMEM163, CBR4, CEP97, DARS1, NF1, PCDHGB4, UNC5C, EEIG1, NFATC2, HDLBP, C1orf226, DNAAF11, BMPR1B, EPM2AIP1, ATRNL1, ANKRD29, TBC1D19, GTF3C3, NRP1, PLEKHA2, ATP8B1, CD28, AUTS2, GABRA4, DTX3, TMSB4X, NETO1, KL, H3-5, LNPK, LAMC1, GRB14, SEMA4F, ZNF302, PPIP5K2, GAN, SLC7A11, RERGL, ADD1, CBLIF, MAGEA3, RTN4, CC2D2A, GIMAP1, MSTN, STOM, PPP1R12A, CPEB2, BCL2, GRIP2, VPS54, XIAP, GPC6, TCF4, NAV2, PHF13, SLC16A7, PCDH7, ARMH4, CRY1, AGO3, PCDHB14, KCNIP4, PTGFRN, DEXI, ZNF761, CATSPERB, MED13L, TXNDC11, XYLT1, NHS, RPS6KA5, FBXO30, KIF3A, FLT1, TCERG1L, BLOC1S6, SYN2, ZNRF2, PRKX, CILK1, RCHY1, ATAD2B, PLPPR4, TLR4, SGTB, F7, YTHDF3, JAKMIP3, SETDB2, ZEB2, HAPLN1, PCDHGC3, TOX, ING2, ANGPT1, EPHA4, AKAP5, CATSPERE, IGF1R, MAPRE2, CAPN15, SKI, FAM216B, TRDN, DOC2A, GRIK4, MAK, PLEKHM1, PHF3, SH3KBP1, FRMPD4, APBB2, HEY2, TRAPPC3L, OTUD4, GRHL3, JADE1, ZNF793, SOCS2, MAF, FOXJ3, CAP1, ZFY, FMR1, CTTN, MBTD1, RAI14, HOMER1, AHR, KCNA1, UTP23, ZNF703, TTC28, MAGEA1, DUOX1, ZSCAN31, PHIP, SMAP1, FAM76B, ACAP3, C10orf88, DYRK1A, PTPRT, FERMT2, RNF103-CHMP3, RAB3C, PTBP1, HECTD2, TTLL7, SOCS5, ADO, SLC7A6, GFPT2, VWA5B2, AGAP5, TNNI3K, API5, GPCPD1, PDE4D, MDFIC, STT3A, DCHS2, CLXN, DMD, PFN2, OR2L13, DCLK1, ABHD13, GLIPR1L2, SKIC3, NRG3, FAXC, FAM124A, OXR1, C21orf91, PCDHGA7, FPGT-TNNI3K, AGPS, STK4, DPP4, GNPDA2, SPIRE1, ARMCX3, DGKH, RYR2, DACH1, ADAM10, NTF3, ADGRA2, CFAP47, SH3TC2, SGCZ, ZFP1, REST, IKZF2, CHD7, ZNF41, N4BP2L2, SGIP1, NPR2, DHX58, MMP16, EIF5A2, SCN3A, DISC1, KCNQ4, APC, BRD1, SF3B1, KLHL6, PIK3R1, NFIA, NCAPH, TAGLN3, SLC44A1, NEK6, CDH10, SLC36A2, ZNF260, RAD51C, EARS2, ELK4, CEP162, HIPK1, SHC1, ADAM23, MDN1, VEZF1, RNFT1, UBE2K, ANO8, TNFSF8, SLC9A4, APPBP2, CPSF2, AGO1, PCDHGB1, PTPN2, PMP2, CDC42, SGPP1, FGD6, MAP2K6, PCDHGB7, ANK1, EEF1AKMT2, CACNA1I, C18orf63, DNAAF6, HPS6, AFF1, GRIK2, ANKRD13C, THAP6, ZNF711, ZFHX4, ZNF644, PCDHGA1, PRMT2, UBE2Z, ANO5, LATS1, GPR26, TKTL1, BTG3, TCEAL1, E2F8, ME1, FPGT, TBX3, PANK1, SETD9, EGR3, SYT9, LRRC8B, KLF7, PCDHGA11, NUDT4, BRINP1, IFFO2, RCCD1, SERBP1, PLSCR5, CADM2, FAT3, DMRT2, PIP4P2, NLGN1, FBXO28, ZNF248, PIK3C2A, ZMIZ1, TSLIG2, ZNF426, HCFC2, DCP2, ZCCHC14, ZNF135, ROCK2, NIP7, SAMD12, NOLC1, GPAT4, GFPT1, TBXT, FOXD1, CBFB, TAF1, B4GALT1, TIGD1, CMTM4, MYO5A, ADD3, POU2AF3, MYCL, COBL, PPP2R5E, VASH2, XYLT2, ETV1, NDFIP2, KCNMB2, RUFY2, ZNF555, CLDN18, SLC4A4, DOT1L, KCNA6, CORO2A, DEF8, DTNA, ITPRIP, F2R, UEVLD, MEF2C, GPR37, BMPR1A, LHFPL6, CACNB4, RNPEP, TOR1AIP1, ZNF211, PACRG, MIER1, ACSL6, CELF5, FGL1, ZNF217, PIERCE1, WLS, CHML, ASCC3, PIGV, AGAP6, LIN54, RECK, PAPPA, TRAPPC10, IRS2, UBFD1, KCNH7, LRRC58, CD93, ITK, FURIN, NCOA2, AURKA, DAAM1, USP28, SIGMAR1, SERTAD2, TLCD4, FRMD6, GEM, CLRN1, IQCK, ZFP37, PELI1, ROR1, GPM6A, USP15, CDK19, BAHCC1, PTCH1, DTX4, SPRY2, ZNF585A, PRKAR2B, GNAI1, CFAP119, AGL, AIDA, KCNQ3, SRSF11, ANKRD46, UTY, KLHL5, SAR1B, ALDH3A2, KIAA0319, ZNF181, BCL11A, RAB21, DLGAP4, AGAP1, ALDH8A1, PCSK5, KCNAB1, OTULINL, SGMS2, NAPEPLD, OGFOD1, ARID2, USP36, QDPR, ELF2, ANKRD52, PRDM11, FAM168A, XPNPEP3, NYAP2, MPPED2, LSM1, YIPF2, C9orf40, SEPHS2, HSPA2, MYEF2, AMMECR1, KLHDC2, PDE1A, ZC3H12C, SLCO5A1, ZNF286A, PLCXD3, KCND1, ITGBL1, CNMD, RANBP2, EHD3, USP44, C1QTNF9
